Paper: PMC10246357
Source: Rummagene, which extracts columns of genes from supplementary tables. Genes are given as human symbols even where the study used another organism, and not in the table's order.

Column: 13287_2023_Article_3383.nxml--Gene_name
Caption: at 94 °C; 40 cycles at 94 °C for 5 s, 60 °C for **1**  Sequences of PCR primersCD90ReverseCD29CD105CD73CD13CD34CD45CD31CD11bCD19FABP4PPARγSox9Col2ARunx2OsteocalcinGAPDH
Genes (10): ANPEP, CD19, CD34, FABP4, GAPDH, ITGB1, NT5E, PECAM1, PTPRC, THY1
